Source: Rummagene, which extracts columns of genes from supplementary tables. Genes are given as human symbols even where the study used another organism, and not in the table's order.

Genes (313): TBX3 GPT2 ZNF33B SLC20A1 IFIH1 FAAH2 SYTL4 BCAT2 CARD6 CHKA B9D2 L3HYPDH ZNF233 NPTXR LYPD5 SQSTM1 FCN1 LRRC40 JAG1 CES1 RAB40B MALL ZNF860 LPCAT2 DHRS9 MMACHC AP1S1 ATAT1 NAMPT RABGGTB HSPA4L UCP2 NPL ATP8B3 SIX1 AGFG2 CRISPLD1 NUMBL ZBTB3 CDRT4 CLEC7A SSR4 B4GALNT1 FSCN1 ULK4 OAS3 ANO9 TCAF1 VNN1 CEP19 ITGB8 GNAI1 MTURN NTHL1 NUAK2 SPCS2 LIPE GCAT EFR3B FBXO32 PRR5L FBXO27 BTBD9 NRXN2 CYB5R5 OSBPL10 TMEM71 ME3 ZNF671 TNFSF9 CNIH3 PIR CFH GRIP1 ADCY4 CADM1 PPARG NPR3 TRIM16 QPCTL ADGRB2 SLC43A1 ZFP82 ENTREP1 OLR1 CCDC71L MYADM EMP1 TRIM29 ZNF821 TBC1D8 SLC2A4 ITGA1 BAMBI ST3GAL3 TMEM175 ABLIM3 PABPC1L TMEM200A TM7SF2 RTN1 IFIT2 ZNF223 RND3 ZNF222 LGALS9C ZNF607 HTATIP2 RCAN2 DNAAF11 ATL2 TIAM1 ZDHHC16 RETREG1 ALG6 SAMD9 ZNF569 VEGFC AHR DYNLT3 ADAMTSL4 SLC25A45 THBD MYD88 PLEKHH2 TOX2 ANKRD65 RTN4RL1 SH3RF2 GATA3 OAS2 EGR1 DNAJC28 ITGAM GNAL UBTD1 PAFAH1B3 TRPV1 TXNIP MYOM2 USP22 C5AR1 GLI2 SHANK2 NAPSA YY2 PTK7 NCALD UST NT5E HOOK1 ZNF879 FTL ZDHHC9 SLC25A42 TPRG1 HSPA2 SGK1 FKBP11 CD68 KCTD15 GCLM ZNF280B SP6 DCBLD2 TNFRSF6B NINL ZNF568 IL10 OR2A7 IFI16 FKBP2 HBEGF JUNB ETV4 GIPC3 GRK4 MXD4 NCF2 MCTP1 PLD1 TINCR FKBP4 RARB SAMD9L SLC75A1 OVGP1 TRIM2 F5 TSPOAP1 PTPRG PGAP4 PLIN3 SS18L1 AS3MT TMEM79 FOXL1 ST6GALNAC1 IL18R1 CRELD2 SDR42E1 FN3K NKX2-1 IQGAP2 SH3YL1 CDKN1A MACROD2 AGAP4 IL1RN ZNF284 KCTD14 AREG CLEC2B MAP4K2 KYNU RTN4RL2 ATP2C2 SAMHD1 RIMKLA KLF6 ACKR4 TAPT1 FAM149A CD109 IL3RA TMEM50B TNFRSF21 NR5A2 CAV1 PXN ABTB3 FAM124A OASL B3GLCT ALOX5 MAP3K5 SOWAHC CPNE1 CCL22 CDK2AP2 DCUN1D3 AGAP5 CLEC1A RNLS HPGD SLC6A12 TMEM91 MBIP CTSL ID3 ZNF285 SMPDL3A HPN TRIM7 EDRF1 HPS3 TBKBP1 RAP2B LYPD3 CABLES1 LARGE2 CRYBG1 CAMK2N1 GGT7 NEIL1 CDCP1 EPB41L3 SLC35E4 TNS4 SDCBP2 KLF4 SLC25A18 ZNF439 KCNIP4 GADD45B NQO2 ZSCAN9 LSR DHRS13 PTGR1 RASGEF1B ASPH COQ2 EXPH5 ZNF248 SFTPB AGPAT4 NTN4 FAM174B SYTL3 VSIG4 WSB1 SYVN1 SCG2 ZNF774 ARRDC4 TP63 S100A9 IFI44L NFE2L3 P3H2 STK31 EFNB1 IDH1 FRS3 PLSCR1 DYSF H2BC21 ZFP28 GRAMD1B ZYX TFCP2L1 CCL2
Column: pone.0222298.s003.docx-0-Gene
Caption: |log Ratio| > 0.5, 332 genes were selected as ADARB1-associated codifferentially expressed genes (co-DEGs) (**S3 Table**)  ADARB1-associated co-DEGs in LUAD patients.(DOCX)  Click here for additional data file

Paper: PMC6730894
